Paper: PMC6873818
Gene lists read by software from the paper's tables and supplementary files (Rummagene). Names were converted to human gene symbols, whatever the organism studied; row order is not kept.

Column: nihms-1542672.nxml--Gene_Names
Caption: hearing loss, and mental retardation syndrome (Tanaka et al., 2015) (Figure 2B), among others (**Table 1**)  Stable RNPs Identified by DIF-FRACCLASP1CLASP2DAXXTP53adrenocortical tumorsDRG1ZC3H15GTPaseBOD1L1SETD1ACXXC1*,dASH2LRBBP5WDR5NIPSNAP1*NIPSNAP2*RPA1RPA2*RPA3*,dFLIILRRFIP1BAZ1A*SMARCA5MICU1*,dMICU2*,dNOC4LNOP14SFPQNONORRP12RIOK2H1FXSAP18NKTRCCDC9LARP4LARP4BXRCC5XRCC6SAMM50*,dMTX3*,dMTX2*SLC25A5VDAC2PHBHAX1*PHB2*TPP2obesitycancer
Genes (46): FLII CCDC9 ZC3H15 XRCC5 MTX2 VDAC2 CXXC1 RPA3 WDR5 LRRFIP1 PHB1 DAXX CLASP2 PHB2 CLASP1 BOD1L1 NIPSNAP1 H1-10 NOC4L LARP4 NIPSNAP2 MICU1 SAMM50 HAX1 SFPQ SAP18 NONO SLC25A5 NOP14 DRG1 TP53 RBBP5 SETD1A TPP2 LARP4B SMARCA5 NKTR BAZ1A MTX3 RIOK2 RPA1 XRCC6 ASH2L MICU2 RPA2 RRP12
